Source: Rummagene, which extracts columns of genes from supplementary tables. Genes are given as human symbols even where the study used another organism, and not in the table's order.

Genes (7): CXCL8, ECM1, IL6, LIF, NRP2, PTGS2, SERPINE1
Column: cancers-15-01757.nxml--Unnamed_1
Caption: proteins were enriched when comparing the CCTM to both single cultures as summarized in **Table 1**  Fold-change ratios of day three and day seven angiogenic proteins enriched in the CCTM group, shared within both single-culture groups, either with MUG CCArly or CCArly CAF spheroids. Fold change > 2 in both group comparisons, p < 0.05. IL6 was below the detection threshold in MUG CCArly single culturesGeneSERPINE1PTGS2CXCL8LIFTGFBIECM1NRP2IL6

Paper: PMC10046314
